Paper: PMC10892563
Source: Rummagene, which extracts columns of genes from supplementary tables. Genes are given as human symbols even where the study used another organism, and not in the table's order.

Column: molecules-29-00806.nxml-Table_2-No_1
Genes (8): C12orf57 C2 C3 C6 C4A C9 C5 C7
